Paper: PMC4284644 (part 1 of 2)
Gene lists read by software from the paper's tables and supplementary files (Rummagene). Names were converted to human gene symbols, whatever the organism studied; row order is not kept.

Column: ncomms6719-s7.xlsx-Sheet1-Unnamed_5; ncomms6719-s5.xlsx-data6-Unnamed_5
Caption: Supplementary Data 6T2D DMRs in other diseases genes
Genes (28): FCHSD2 ACSL6 IKZF3 SBSPON OCA2 KCNH7 TMEM50B IFNGR2 CPAMD8 ZPBP2 COX15 IL6ST CDKAL1 THADA EHBP1 ERAP1 SP140 BSN INAVA GART MUC1 CUTC PLCL1 CPS1 MTMR3 CREM SOX11 CAPZB

Column: ncomms6719-s7.xlsx-Sheet1-Unnamed_10; ncomms6719-s5.xlsx-data6-Unnamed_10
Caption: Supplementary Data 6T2D DMRs in other diseases genes
Genes (29): MTMR3 PRORP KCNH7 INAVA CPS1 TMEM50B ERAP1 THADA CAPZB ACSL6 IFNGR2 SP140 OCA2 PLCL1 CPAMD8 SOX11 MUC1 BSN IKZF3 FCHSD2 CUTC CREM COX15 EHBP1 SBSPON ZPBP2 GART IL6ST CDKAL1

Column: ncomms6719.pdf-0-Unnamed_2
Genes (41): KLHL42 HMG20A IRS1 LGR5 TSPAN8 C2CD4A GIPR BCL11A KCNJ11 HNF1B PEPD JAZF1 FTO SRR CILP2 ZBED3 CDC123 VPS26A PTPRD ANK1 SLC30A8 HNF1A TCF7L2 ADCY5 IDE MTNR1B GCC1 CDKN2B PPARG HNF4A GCK BCAR1 PRC1 GCKR AP3S2 NOTCH2 HMGA2 KLF14 RBMS1 ZMIZ1 KCNQ1

Column: ncomms6719-s4.xlsx-Sheet1-Supplementary_data_3_31_DMR_genes_validation; ncomms6719-s5.xlsx-data3-Supplementary_data_7_31_DMR_genes_validation
Caption: Supplementary Data 331 DMR genes validation
Genes (20): AMTN EPPK1 PDE10A PAK1 JAML RB1CC1 PDCD6IP UNC5D THADA ST7 SPOCK1 POTEC MAPRE1 IGF2BP2 MALT1 NPTX1 ASB5 PAK5 ILDR1 MAP3K12

Column: ncomms6719-s10.xlsx-Sheet1-Supplementary_data_9_giDMR_DNA_methylation_difference_in_blood_case-controls_replication_samples; ncomms6719-s5.xlsx-data9-Supplementary_data_9_giDMR_DNA_methylation_difference_in_blood_case-controls_replication_samples
Caption: Supplementary Data 9giDMR DNA methylation difference in blood case-controls replication samples
Genes (13): AMIGO1 XPNPEP1 SHLD1 TENM2 CNTNAP2 ADAMTSL3 TAFA5 GPR61 FHIP1A PRKCB BMP5 TJP1 RBM7

Column: ncomms6719-s3.xlsx-Sheet1-Unnamed_8; ncomms6719-s5.xlsx-data2-Unnamed_8
Caption: Supplementary Data 2List of DMR which mapped to genes
Genes (2069): FRY HADHB OARD1 C2CD2 PLTP HYAL4 KCNS3 STX3 AFF4 USP37 IL33 GTF2IRD2 ALG14 PCDHGA9 PLEKHA8 BIRC5 NOPCHAP1 PCYOX1L PDLIM5 ZCCHC3 ZNF804A PGCKA1 ZNF223 JAML ACSF2 KCNIP4 RASA3 SENP6 PITPNC1 TEX14 SRPRB OXCT1 LIPA PCDHA6 SUGCT SHANK3 RFX8 ZSWIM4 MICAL3 PTGFR PRKAG2 PPHLN1 GABRA6 RPS3 MIS18BP1 SGCZ NBAS EPDR1 STPG2 GNGT2 CCDC181 LRRC53 ST7 CCDC149 TENM3 ARL4D SMURF2 RRM2B PEBP4 ITGB5 ASB7 IMMP2L RALYL MOXD1 CRMP1 CFAP418 CDA PAM MRAP2 WDSUB1 PCDHA9 TMCO2 HSF4 NRCAM POTEC ACAD9 WDR41 ADAMTS16 LHFPL2 SDK1 PDCD6IP JARID2 UBE2Z DOCK1 PDE4D FOXS1 LAMB1 IGF2R TTC23 ERICH1 MX2 MARVELD3 WNT9B C3 CD226 TOGARAM1 SOX11 INAVA CHAT ZNG1B SPARCL1 STRN3 PLEKHG4 PCSK1 UPF2 MARCHF10 CLK4 CPNE8 ST3GAL1 AMBRA1 MARCHF11 LCORL IRF2BP2 PTP4A3 NUF2 TVP23A CEP57L1 ZNF438 DCAF6 GATB SENP7 GNGT1 PALLD TRPC1 FYN CCDC73 AFF3 RHOBTB3 ENO1 PCDHA2 CDK13 LHCGR NCK2 SF3B1 PTPRD LATS2 UBE2D2 LPXN TCOF1 PDILT ASB5 CFAP298 LMNB1 CCDC169-SOHLH2 QRICH1 COL25A1 LUZP2 ZNF76 MFSD1 RLF RANBP17 USP28 SLC67A2 SCN3A SLAIN2 MAMDC2 GLIS2 DPH6 SORCS1 DARS1 CACNA2D3 ENSA CCDC85C RFX4 POU2F1 COL5A2 WASF3 HCN1 VANGL2 GRIK4 SKP1 ARRB1 UNC5D UMOD PSMD1 DAD1 EXOC6B CPB2 MYH13 TMED7-TICAM2 PIP5K1B ITIH2 KCNK3 FAM181B HERC1 GNPDA2 TBC1D32 PCDHA7 ENPP3 MYO15A TTL TRPS1 FAM13A MGAT4C NDUFAF6 CEP15 WWOX TSSK1B ALDH1L2 EGFLAM CNTNAP2 COL18A1 LRRIQ3 LRFN2 NCOA1 PF4V1 CMYA5 RINL LRRC69 DSC2 CEP76 RASSF10 B2M UTP14C TAS1R1 ALDH4A1 NTRK2 CCDC122 PNPT1 CPED1 GTF2IRD1 PRRC2C CIC ARHGEF17 CCDC102B SDK2 CHMP2A CUBN SULF1 ADSS1 ADGRE5 GOLGA5 KNTC1 ZNF616 PARP1 EPHA6 FGD4 KRT75 TMEM51 PCDHGA5 HYCC1 ITGB3 SYCP2L SEMA5A PPA2 GATAD2B FICD TMPRSS11F RSU1 SI ZBTB5 PLA2G4D PRKN ZFAND6 CEP19 AP2A1 CHMP1B CACHD1 RBMS3 PCDHA1 FAM135A PPP2R5C ATF7IP COL8A1 INSYN2B XKR9 STK38 DISC1 CCDC3 EFEMP1 IFNGR1 CTRB1 FNDC1 KAZN CNTNAP4 SP110 RCAN2 MAEL CRB1 STAB2 VGLL2 CHN1 PCDHA13 FMOD GNS MEA1 SORBS1 FAM161A CWC27 CDKAL1 RIPK1 CTNNA2 NDUFA12 COL12A1 KCNJ12 GJD4 CLCA1 SLC22A10 MED4 FIGN IMPG2 RNF170 LMBR1 ADK UBASH3B KIAA1328 CCDC141 PRKAR1B SEPTIN3 NR5A1 FUT4 LILRB1 DEPTOR ABLIM3 MBOAT2 EPHB6 CFAP54 FOXO3 EVC PALM2AKAP2 NYAP2 CDH18 TPM1 TIE1 XRCC6 MRO PCCA NPTXR ERN2 ADAM2 KRT4 CASP7 MPPE1 PLA2G15 ZNF77 ATP8B4 CSMD3 RAP1GAP2 TTN B3GAT2 RASA1 TCF4 WDR25 L3MBTL4 TMEM45B SPRR2F IL1RN TTC9 CAB39L RTF1 TUBB3 STK32A ROCK2 TMED7 TDRD9 FHIP1A SLC35F3 DLGAP4 COL9A1 GET3 C18orf63 CCDC146 CADPS2 APBB1IP PRUNE2 LHFPL3 SYN2 FBXO38 MRPL42 ARSI FSTL5 PLAGL1 MKX PROS1 MRPS18A MMADHC ZNF266 CLDN14 TMEM248 PRORP HMBOX1 SCAF8 KIAA0232 HYDIN USP45 PCDHA10 GTSE1 HADHA ANKRD11 LIPE IBTK ITSN1 ICAM2 SLC4A1AP AKAP13 TLCD3B NR2C2 JAK3 IER5L MLXIP PAX9 RUNX1 RB1CC1 JAKMIP2 IFI16 ADARB2 HEATR5A TSGA10IP C1orf94 TTC29 SPINT3 ATP2B2 UBTF CPS1 NRROS KIAA1217 L2HGDH RUBCN SNX2 SMAD2 RORA CNGB3 ROBO1 SLU7 CRY1 NUDCD3 UGT1A6 KIR2DS4 TMEM232 COPS5 SOX5 PI16 COBLL1 CEACAM16 ADAMTSL3 PARP16 UTS2R TBCK THSD7A PPP2R5E TRPC6 GNAQ TLL2 ADAMTS19 DOCK2 ARB2A TENM4 FGD3 KIF26B HIPK2 DIP2C KCNC4 PCDHGA10 DEFA3 SLC22A9 FARP1 UBAP2 ADGB MMP20 PCDH9 MTTP LOXL2 TANC1 TNNI3K WDFY3 LOX KIAA0825 TTLL7 MLIP TOGARAM2 AGO3 NCEH1 TTLL5 CCDC150 GTF2A1L KPNA6 PDE5A TPK1 FNDC3B SERPINA10 RIMS2 MINAR1 TRDN GOLIM4 CSPP1 PCDH15 RAET1L PCDHGB1 KPNA1 MARCHF3 CCDC42 ARHGAP26 N4BP2 NFIB GRIK3 CNTN6 MGAT5 RAB3GAP2 ITGA3 GULP1 RTN4RL2 KLC4 CPNE4 TMEM132C NLN CADM2 DCDC1 LAMA2 TRIM13 GLT6D1 UGT1A8 GRID1 MARCHF7 CFAP61 DEGS1 NAV3 MUC13 ZNF354B AP3S1 ANKS1B ATP13A4 ZMYND8 KANK4 FAM120A MBTD1 FBXO33 PTPRG CDC42EP3 LYSMD4 ACADSB WSB1 HOOK3 OPA1 VPS35L PAQR4 EZH2 UBR3 MAPKAP1 AFDN MECOM MPC1 ADAM10 VPS13B GPR15LG SYNPO2 TRDMT1 WIZ MTFR1 GPR141 IPO8 ACSL6 GRIA1 ZNF804B LRRC59 TUBB2A KIRREL2 SLC1A1 CREM PWP1 GOLGA7 KIAA1549L PARVA FXN TMEM132D FOXD4 LAMB4 SUCO NCAM2 AGAP1 ABHD4 HRH4 SCAPER ZEB2 SLC16A1 GRM1 TNFRSF21 BAMBI ZPLD1 TUBA3C MLLT11 ZNF69 MGAT4D RAB11FIP4 RAB22A DENND2A EPHB1 LRRN3 SH3BP1 SPICE1 SLC13A4 CDKN2AIP PRDM8 HCRTR2 ADCY5 PAQR9 OGDH CCDC13 SLC24A2 CLYBL STX1B U2AF1 ZNF589 PCSK2 ADAMTS12 SCG3 CDNF PTDSS1 ROR1 SLIT3 EGLN3 VTI1A NAA35 GPR108 PTK7 CDK14 AUTS2 SESN1 SRSF4 PLD5 ABCC5 MAP3K19 SPDL1 MED12L AP2B1 SLC71A2 KCNMA1 PATL1 CDH13 H1-7 CLASP2 ELOVL6 FAHD2A AKAP1 NIPA1 HEATR5B SLC16A7 SLTM PCDHGA3 RAD18 TACR3 KBTBD12 FBXO8 SYT14 YPEL5 WARS2 NHSL1 HS6ST3 SH2D4B EXOC6 ZCCHC17 ATP11B RNF130 SLC15A1 ARHGAP22 GLB1 LIN28A VPS13A PLEKHA2 CDR2 SLC26A8 SLC9B1 ADARB1 BRAF ABCC3 TBC1D9 ZFYVE9 SRCAP GNAO1 LCN9 SLC26A7 NSUN2 G6PC1 VPS8 CNTLN PTPRN2 INSL3 S100Z PHIP GPRIN3 CTNNBL1 LPAR1 ALDH1A2 PSMB2 HCAR1 DAB1 CYP7B1 GSTCD DNAJA1 SLC39A9 DCLK1 LPP ANKRD6 SNRK DNAAF9 PI4KA SLC26A3 FRYL FBXL8 RMI1 UGT1A9 SPATS2 ERMARD NCALD RAB1A PRKCE CBLL1 TGM5 NFATC2 ENTPD1 UGT1A10 TMA16 ASH1L PSTPIP1 ZNF729 SNX18 CBLC RBM27 CCDC85A RAP1GDS1 KRT79 ELMO1 DIAPH3 RNF150 SLMAP EAPP DCAF5 ZNF277 PHACTR2 SIK3 FYCO1 MDGA2 MAP4K4 TNIK FBXO28 NPHS1 HSPBP1 CASQ2 PKIG INPP4B CECR2 DPY30 LRRC4B SPATA6L SERP1 APTX SEPHS2 SPIDR KDM4F ALG11 DGKG EDIL3 FAM3B MACROD2 HAO2 TLK1 ACACB PMM2 ZNF451 CNR2 RAPGEF5 AKT3 OR2AK2 PTPRR PHLPP2 PRICKLE2 OPRD1 CFAP263 SNAP91 TRIM2 GARIN1A PAPSS1 WDPCP RABGAP1L PALB2 TRHDE SOS2 PSD3 SERGEF MBTPS1 IRAK1BP1 OCA2 MAST4 TENT5A COL23A1 NQO2 NDUFC2 ESR2 SPATA17 P2RX2 ITGA4 RELN SMIM10L1 MED6 ACOXL VHLL AKAP6 PCDHA12 LARP4 MAGI1 PCDHGB6 PRODH LEF1 CERK MPP7 NGDN NRBP2 NECTIN3 FUT8 C5 PTPRS CEP85L MICU3 PPP1R12B ZNF107 SUMO2 CCDC88A CCAR1 TRPM6 SLC22A6 SLC10A6 CRTAC1 AZIN2 GNAT3 GLIS3 UPK3B ERCC6 NPTX1 TESK2 BRDT ATP5IF1 ZMAT4 CRHBP PTPN6 PTN ANO6 DOC2A KCNN3 TBX19 ITPR1 ATP8B1 SPRR2E PAK1 ST6GALNAC5 TFAP4 SON CTNNA1 VRK2 LYZ PSMG2 DPP10 NAF1 CD36 GRIP1 OR1A1 GSAP CCDC158 TLE6 AK2 TBCD MYO10 KIRREL1 NETO2 CEP164 THBS2 KCNMB4 INTS12 GMDS TRIM64C TMEM108 ZNHIT6 SUCLG2 A2ML1 CTNNA3 ZNF423 RYR2 CHST11 DNAH14 ARMC1 IL15 HEBP2 NEK11 IMPDH2 MZF1 VPS33B C2orf78 AGTPBP1 VSNL1 ZNF251 UBE2N TACR1 LPA CLMP GSR ZNF99 IQCB1 PGAP1 DPP6 PCM1 TIMMDC1 FPGS POGLUT1 ATP8A1 NOVA2 DNAAF1 MORC2 POMP FPGT IP6K1 LSAMP ZNF395 ANK2 NAALADL2 ANXA4 SFI1 FILIP1L HABP2 NAV2 C1GALT1 GAS7 RAPH1 MRTFA SLC12A1 IFNGR2 TMTC2 JMJD1C TSHZ3 MROH2B ZCCHC8 C2CD3 EIF3A NOP58 STK33 ADA2 PARD3 DEFA1B ARHGEF16 ADAMTS20 MGMT KLF12 GNAL TRPM3 AHDC1 ACAD10 SLC41A2 PLPPR1 PYROXD2 ITFG1 PAK2 DISP1 PIBF1 MICU2 SMYD2 DUSP22 DYSF PNMA2 SPATA25 CCDC69 GALNTL6 PHC2 KCNQ5 PIGX TJP2 PLXNA2 ENC1 LGMN CCT6B FABP4 DIS3L2 CPSF3 VEPH1 TPH2 ATG7 RUNX2 HIVEP2 SNX32 OSBPL1A HTR3B NOMO1 SIM1 SMARCD2 ARHGAP42 CXCL3 RAD51B NF1 KDM3A MITF PIWIL4 TICAM2 RASGRF1 EPC2 IFFO2 EYA4 GPR61 ABTB3 SPHKAP C14orf39 HDAC9 COPG1 BTN1A1 ERH OLA1 RBL2 RNGTT KHDRBS3 ANTXR2 IL1R2 NOL4L AMD1 ZNF560 AKAP8L NEURL2 TUG1 COP1 ITGA2 SORBS2 CEP112 MSANTD4 EOGT PREP BACH1 GSK3A SART1 TMEM98 GART PCDHGA2 NEO1 SLC14A1 LRCH3 FUCA2 GPR149 ARG1 ABHD10 UNC79 ARFGEF2 TCF7L1 DECR1 ADCY2 CHMP4B ARHGAP5 MYBPC1 PRSS23 CHADL CD6 KRTCAP2 ERAP1 EBF1 C12orf75 MAP3K3 SLC7A1 HTR3E BCL11A MYO1D SRD5A1 NAT10 ELMOD1 TRIM28 TMEM33 IPCEF1 TRIM14 NEDD9 LRRFIP2 IRX5 CAMTA1 GNA13 SCLT1 TXNDC9 TRIM69 BCL7A TTC39C SLC8A1 PNP MCC RSRC2 PTPRM NIM1K FMN2 ETFA ACO2 RBBP6 CTNND2 CDC42SE1 SMARCA2 CCT4 C20orf203 AMTN NKAIN1 DIXDC1 CABCOCO1 BUB1B HDHD5 GPHN HMX1 ATP7B CALHM1 RUSC1 HAT1 KRT12 FTH1 RFX3 KCNN2 DEFB131A AQR TXN2 DCC OR14A16 TTI1 PIWIL2 PYGB ZHX2 MYO18B ARHGEF10 ZNF257 ANKRD55 ITGA8 FPGT-TNNI3K SBF2 IGF1R RAB6B NOL10 SGCD P2RY14 EBF2 MYH3 PRMT5 KANK1 TRAPPC9 ALCAM ROBO2 TMEM39A NID1 PDE4B ZNF391 RRAGD CSMD2 TMEM97 PHF19 GLRX FANCA PLXDC2 CSTA COL11A1 NUMB PHLDB2 KHDRBS2 WARS1 OTULIN RYR3 PTH2R FAT3 PATL2 CNKSR3 OR5V1 ERC2 MEMO1 RBM26 RPL10L EPO CBS MCCC1 FMO5 TAS2R30 SNTG1 PCDHA11 RNF10 GNB1 CAMK2D LMNTD1 GRK3 CR2 EXOC5 IPO11 SIDT2 DNAJC8 VPS41 CIBAR2 CTDSP2 TFEC CEMIP PLEKHG1 SRGAP1 GLRA1 STK32B AFAP1L2 HECA FAF1 TBC1D5 EIF2B5 ATXN7 SH3RF2 GRM7 USP48 SLC10A7 PCDHA5 RTF2 DCLK2 DENND1A GRIN2A NFYA FAR2 CPAMD8 UBR1 ERICH6 NEXN AURKC PIP4K2A KRABD5 SLC7A6 SLC7A14 NTM IFT57 KLF7 EIF4A3 MS4A2 STXBP4 SMAD7 IL17RD CDH2 LILRA2 PIP4P1 WDR5B TMEM233 ORC4 RTN1 SEMA3A EVI5 ATP11A FCRL2 ZPBP2 GALNT13 ASTN2 GPATCH2 RNF220 SWAP70 TANK SMARCAD1 NFIA CSGALNACT1 PSD4 RNF32 DMXL2 COL22A1 TARBP2 AKR1C3 VMP1 SLITRK6 DPYSL3 SND1 CCSER1 PCDHAC1 SSBP2 MYRIP PRKCB HS3ST3A1 MARK1 TRPV4 DNAH9 NUBP1 ZBBX HPD CEP20 COX15 MUC2 TPM2 C12orf60 EIF4G1 GM2A PRKD1 CDIPT ASB18 WDFY1 DOCK4 RAB8B SLCO3A1 PCDHGA8 ESPNL CROCC2 CYP51A1 IL1A BORCS5 TRAF3IP3 CNTNAP5 NOC3L EXOC4 ESCO1 TAFA4 CDC14A DLGAP2 TBCEL GLP2R SLC9A5 HMGXB4 HMGB1 LRFN5 IQCE C5orf47 PKLR RBFOX1 MTMR3 CPM SRL NUDT5 PCDHGA6 DTNA OR7G3 NDUFS4 GRAMD1C KMT2E WDR88 SOHLH2 CIB4 SEC62 LTBP1 ELL2 AFMID PRKACG OR2L13 UNC13B SGK3 RIF1 RHD ATXN1 DPYSL2 PRDM4 TSBP1 ALKBH2 UPK1B DUS2 UACA ERI1 BMP5 MSI2 SIPA1L2 ATP2B1 DDX47 AGBL4 ANO3 ZFYVE28 LYG1 ECPAS SMIM14 SLC47A1 MISP FHIT ZBTB45 CERS6 TEX15 FOXI3 SAMD7 CFAP46 MSS51 IWS1 LYPD6 HEXB EPB41L3 PHAF1 UTRN CNTNAP3B IAH1 DCHS1 ALPG CYB5B CACNA2D1 CLDN12 CYP2F1 TJP1 STXBP3 ZAN MCTP1 TBC1D22A PDE7B POPDC3 SPAG16 SLC2A7 LBH MYT1L MAPRE1 OR2M3 GPC6 VPS45 WLS ECE1 NCOA7 DEPDC5 RSPO3 KPNA7 ACTN1 NOS1AP WSCD2 BPTF HELQ BCAS4 NDE1 CLIC5 ROR2 MYB CPLX4 ADGRL4 ZDHHC2 THSD1 KCNH7 ABCG2 PRCP AOX1 CST9 SPOCK3 OSGEP LYZL4 CFAP251 KCND2 GPR151 TNFAIP1 HSDL1 AP5M1 SUN1 SLC4A10 ACTR10 GPR160 KIF16B TUB ENOX1 ERICH6B NECAP1 SSPN LYPD6B NDUFC2-KCTD14 RAI14 USH2A PPP1R3B IGF2BP2 GABRB3 SNRNP40 PHOSPHO1 KCTD16 AKAP11 PCDHGB2 PCDHGA1 SEZ6L PEX12 IKZF3 GALNT17 SPATA7 GOLGA8A KCNK10 CDH20 PAFAH1B2 SMIM29 RPS3A DLEU7 CKAP2L TRIM38 GRIK2 ANK3 PLS1 GABPB2 MUC1 KLHL28 PRR4 MCCC2 ARHGAP10 HSPA14 CNTN5 ANKH CA13 IBA57 XPR1 OPCML TMTC4 TP53INP1 KCNK12 SEMA4D IMPACT KIF20B TSKS LAMA3 TRIM62 ANKFN1 TFAP2D ZNF770 LDB2 CBLB MSRA GREM2 DRG1 DCDC2 EGFR GLI2 DPF3 CTSK ZNF582 CHST15 TPO KCNK2 ARL15 TGM3 PRDM16 GFRAL NRG3 AMIGO1 IQCH NBEA ARHGAP24 ELMOD2 CADM3 LCE5A RIMS3 FGL1 TRMU SLC9A9 SLCO5A1 SIN3B LARS1 MAPK10 LACRT PRPSAP2 ATP5MJ GAREM1 FCHSD2 FHOD1 ST6GALNAC3 ZNF532 COMMD1 SLC22A2 EPB41L4A CAMK1D PCDHGB4 SNTG2 PAK5 CXCL1 NUCLEOLIN TFPI DNAH17 HPS3 PPP4R1 OR12D3 MKRN1 PJA2 SETD9 ZC3H6 QNG1 ILDR2 TMEM14B TGFA PARVG GSG1L HEG1 FSTL4 KREMEN2 NTN4 USPL1 CLIP1 B4GALNT3 FOXN3 ELP4 CDON CDK15 USP25 USO1 CES5A PRICKLE1 FECH MARCHF8 EHBP1 UGT1A4 CPO LACTB2 SPOCK1 RELL1 MED23 SYN3 HMCN1 NAPB ALS2 EEF1AKMT2 GDA PSMD2 UGT1A7 CNTN3 LRMDA CC2D1B NSD1 ZNF721 PCDHGB3 STARD3NL MAPK14 UNC5C ADAMTS17 LRRTM4 ERF SMOC2 NIN ANKRD44 URI1 FBXL17 TRPC4 SBSPON ZNF407 CHD1L RSRP1 ADD2 APCDD1L SIVA1 CSMD1 PLCL1 BMPR1B LEPROT GSTA2 AIM2 DNAJC10 KIF2A CPNE5 AHNAK TSPAN18 DMXL1 ELK3 LIPC OR6A2 CXCL17 ASIC2 ANXA7 N4BP2L2 ASXL2 MISO1 TMEM182 PHKB MAN1A2 ASXL1 ZNF521 CFTR NBN TANC2 PARD3B GNG7 PTPRU ARNT SLC16A6 NFASC PCDHA4 AK8 COX7B2 OSBPL10 PRKCZ TMEM131 ZNF853 SLC18A3 VCPKMT ZNF652 KCTD8 KRT85 CDK19 FCHO2 HSDL2 TTC28 IFT43 CEP350 ZFAND4 SEMA4B LMOD2 TMEM45A COL6A5 GHRHR BAG3 SPRR2B VCAM1 MALT1 DYNC1I1 GSDMA ERBB4 CCNYL1 RNF111 RAP1GAP STEAP3 CAPZB TTLL4 SCPEP1 VPS13D PTPN4 SLC39A11 ENAH PCDHA3 PCDHA8 YEATS4 FHDC1 ESRRG COIL AAGAB PTGER2 CMKLR1 DEFB123 PLCB4 DYDC2 PHF14 PDXP SYNJ1 SPEF2 IGSF21 SRFBP1 MIGA1 TAS2R60 DROSHA WDR7 CEP44 RALA ADCK2 GLDC CALHM2 DYNLRB1 INHBA THSD4 UBE2M CEBPE FBLN1 XYLB FBXO47 DESI1 ENTPD4 KATNAL1 KIR3DL1 NOL9 AHCYL1 ITPR2 CARMIL1 MLH1 ARMC2 RIT2 SLC25A12 LDLRAD3 SPTSSA INTS2 PTPRK ZYX FOXP1 ANKRD46 METTL14 ACER3 ZNF326 CNTRL ZNF264 MTX1 IQCJ AP3B1 GLRX5 NEGR1 PAQR5 PRXL2A ATP8A2 GABRG3 SMURF1 CMTM8 RBIS OGFRL1 LIAS LRRC37A2 AXDND1 GRID2 CNBD1 MCPH1 RPS6KC1 KCNK1 SMYD3 LRRC4C RNF212B HPSE2 TRPC7 ARHGAP44 BSN DRAM2 NFAT5 ATP6V0E2 CAPN12 AIG1 PDIA5 SEMA3E PLAG1 ADAM22 GPATCH1 MAP3K1 SGK1 FIP1L1 ADPRHL1 SCGN ITGAL DLGAP1 CCNG1 APP CCDC80 ERGIC2 CRCT1 FMNL1 ULK4 OSTN BIRC6 RNF152 ELAPOR2 FSHR FDPS TRIP10 ZNRF2 ANKDD1B ILDR1 CCDC91 PDZRN4 CPA4 ARMH4 GOLGA4 GPC5 FOCAD EMG1 PDE10A GCM2 FGF2 FMNL2 TTC17 RUFY4 WDR86 OR8I2 GRXCR1 PTPRT NRXN3 PCCB CHRM3 FLT3 FCN1 MYO1A CENPU CALN1 HIVEP3 GTSF1L CAST PCDHGA4 ZC3H4 CDC25A SELENOT MINDY2 ALK VDAC2 MUSK BRSK1 DEF6 TLN1 VSTM4 ZBTB41 LEPR ARHGEF12 COX10 UVRAG DOK6 RAB31 SLC4A5 KLHL29 STON1-GTF2A1L FAM110B ZNF730 MKLN1 RALGAPA2 ALDOA F2RL3 DHX29 PDS5B EFCAB10 CUX1 NDST4 MAP3K12 HS6ST1 CAMSAP2 RBM47 SLC27A5 MEIKIN FBXW7 DSG4 AKIRIN2 EPB41L4B ZFP64 GLMP RBMS1 SERPINB6 LIG3 AAK1 PPFIBP1 THBS3 RASAL2 EMCN TMEM41B SF3B4 DUSP11 C5orf22 TMPRSS3 GRIN3A CEPT1 DAPK2 AGPAT5 MCM6 CMSS1 TNC JAKMIP1 HTR6 SLC44A5 ARSG PLXNA4 C20orf96 AMPH LPO TMEM186 ZNF317 SH3GL2 MRPL27 RBM20 TK1 ERVK3-1 THADA SAMD12 CSDC2 SLC2A9 GARRE1 XRN2 EVC2 STX8 ARMC9 IL6ST SLC22A23 TTLL9 ZNF862 CPXM2 DENND10 FANCL CLDN11 APBA2 TRAM1 SPECC1L CES1 BRAP TBC1D9B STXBP5 NTRK3 RXFP1 GCA PIAS1 TIAM1 MYLK4 ZNF565 DYNC2H1 ART4 CACNA1A ZNF583 LRRC18 CYTH1 EML4 RASSF6 ART1 ABCC1 LARP4B KIF23 ARF5 DHDDS ZNF83 SIPA1L1 WDFY4 RC3H1 DOP1B FRK NRXN1 C9orf85 GBP3 PTRH2 MAGI3 MALSU1 ZNF664 PLXNA1 ZNF805 SHC4 PTPN23 SLC25A16 SUPT3H BICC1 MFAP3L PCDHAC2 EBF4 MRPS18C PKNOX2 PPP1R1C RAB32 DEF8 NALF1 ATG12 FAM174B ZNF71 JCAD KCTD1 LARGE1 TNPO2 CHCHD7 CDH4 TAFA2 CDH12 FLACC1 LRP1B PCDHGA7 MRGPRX1 POU2F3 GPATCH8 KCNK9 RARS2 POLR1E SV2A FANCC CDIN1 DLG2 PRDM15 GOLM2 DDAH1 XRN1 CDYL2 OR9Q1 KCNQ3 PI4K2A MON1B FBXO16 KIAA0513 KANSL1L LINGO2 EPAS1 ARHGEF4 ALG9 CCDC196 HP1BP3 TMEM50B USP36 GRIK1 GSTM4 BBS9 IFIT1B NOX4 SLC15A3 MCTP2 ZNF143 NUDT9 B4GALT7 RMI2 MTREX WBP2NL ZBTB48 TNS3 NARS2 MORC3 RSPO4 SCFD2 CEP68 ATRNL1 LEPROTL1 STEAP1B CLEC16A TRAF1 HDGFL1 DYRK3 TOB2 TENM2 HABP4 PTP4A1 KALRN LRRD1 CUTC ZNF516 DOCK3 YTHDC2 SP140 PDZRN3 VWC2L MIMS1 YWHAQ PDGFD

Column: ncomms6719-s3.xlsx-Sheet1-Unnamed_9; ncomms6719-s5.xlsx-data2-Unnamed_9
Caption: Supplementary Data 2List of DMR which mapped to genes
Genes (2082): CHRM3 NAALADL2 PPP2R5C AHCYL1 FANCL ENOX1 RASA3 RAB22A STRN3 N4BP2 NETO2 CASP7 EFEMP1 LIG3 AGBL4 NEK11 GM2A TANK DOCK4 AP3B1 UGT1A6 AUTS2 MALT1 ZEB2 LRRC4B ACACA LRRC59 ZNF664 PSMD2 ARRB1 FAM120A DECR1 WDSUB1 FAM174B MRTFA GLT6D1 NCOA7 ASXL1 GSG1L CCDC13 CFAP298 TTN INSYN2B ADAMTSL3 NDUFS4 KIAA1549L SESN1 MYRIP MYH3 PGCKA1 FBXO28 TMED7-TICAM2 PHIP CA13 ABCG2 PARD3 DOCK1 RTN4RL2 DLG2 ART1 RMI2 NIN RXFP1 SNRK RPL10L FUT8 MTMR3 MAPK10 TMEM131 NAF1 KCTD8 CNTNAP2 WDFY3 SPRR2E NCALD KCNK9 COL11A1 CHN1 RNF152 IMPACT ZC3H6 TBC1D32 SLC13A4 ERICH1 EPDR1 PLXNA2 INPP4B RFLNA AKR1C3 UNC5C NDUFC2 MGAT4C ADAM10 INTS2 PTPRT GPR108 COL9A1 THADA GABPB2 SYT14 AKAP1 SPATA25 EML4 TMEM108 PCDHA12 ELP4 ACSL6 FBXL8 GAREM1 CD6 MLXIP TTC28 ANKRD55 ADARB2 PMM2 TMEM41B POU2F1 MFAP3L UNC79 GPATCH2 AGAP1 TUBB3 PALM2AKAP2 SEMA4D BBS9 CHST15 PTN DLEU7 MAP3K1 OSTN PRORP NEURL2 PRDM4 UBE2N TGFA SLC26A7 BRAP CUX1 PRKAG2 VPS35L CCT6B MBTPS1 TTLL9 AKAP11 NUDCD3 TRIM28 STK32A CEBPE BIRC5 OSGEP ZNF770 UGT1A3 RAB6B N4BP2L2 SLC22A23 MTX1 PCDHGB3 PLEKHA2 CPB2 FHOD1 SLC12A1 BCL7A VRK2 HCRTR2 FRY SCG3 VSTM4 CXCL3 QNG1 AMD1 CACNA1A CTSK LRRN3 ELMOD1 ESCO1 ERAP1 ANK2 TBCD NDST4 CDH18 PLA2G4D ACADSB FHIT TMEM98 ARHGEF12 KCNJ12 GARRE1 ELK3 HTR3E UBE2D2 MOXD1 OPA1 SPOCK1 A2ML1 FXN SLC25A12 CASQ2 KIR3DL1 CDH12 ROR2 PLEKHA8 SMYD3 BICC1 LEPR IMMP2L METTL14 PCDHGB1 OR8I2 ABCC1 AIM2 CLDN14 PRICKLE1 TJP2 DCDC2 SCLT1 MACROD2 SLC4A1AP FECH C3 DDAH1 ATP7B TLN1 APBA2 DEF8 GOLGA5 ZBTB5 PCDHA6 CCDC69 HDHD5 AMIGO1 PTPRR MYO1D SGCD GNAL PTK7 DMXL1 APBB1IP SPRR2F C5orf22 FDPS CCDC169-SOHLH2 UNC13B SCAPER GOLM2 JAML FHDC1 PAFAH1B2 IFI16 DOCK2 LYPD6B FAM13A KCNIP4 RNF220 COX10 SLC7A14 TAS2R30 ZMYND8 DCHS1 TBCE RPS6KC1 MKRN1 KCND2 FPGT-TNNI3K NDE1 LRRC4C SH3GL2 PEX12 MUSK CDC42EP3 EXOC6 FMNL1 PCDHGA10 PKLR SLAIN2 ITGA2 NAA35 ZNF354B CDNF CCSER1 TSGA10IP ADSS1 LARGE1 FAR2 C5orf47 ZNF266 MYB TOB2 TMEM97 HMGB1 MKLN1 WARS1 FGD3 CEP20 GNS MRM1 GSDMA DCAF5 CDIN1 ZNF277 NOP58 VPS45 FBXO33 RBBP6 RUNX1 RUFY4 ZNF804B RAPGEF5 CCDC181 CCAR1 LOX USP45 ST3GAL1 SYN3 CALN1 TTLL5 HCN1 ATP5MJ MED6 STK38 ATP5IF1 CCDC158 BAG3 COL18A1 VGLL2 ST7 SNTG2 PCDHGA4 PRPSAP2 NDUFC2-KCTD14 DSC2 ARMC2 OLA1 RAP1GDS1 IRX5 IL15 SIN3B SIVA1 LRFN2 GCM2 LUZP2 SF3B4 GPATCH1 UGT1A9 CRMP1 C2orf78 PRKD1 SOX5 TBC1D5 SMOC2 INAVA GSK3A MCCC1 ABTB3 SIK3 TRAPPC9 CNR2 CECR2 GABRA6 ADAMTS19 TANC1 GRIA1 STPG2 MAPRE1 FIGN POGLUT1 KIR2DS4 FLACC1 ERBB4 GRIK1 XPR1 DGKG LBH SOHLH2 CEP15 UGT1A10 ITPR2 PARVA FTH1 THBS2 TAS2R60 DEGS1 CYP2F1 EIF3A ZNF257 TBC1D3C MRO ARHGAP10 YWHAQ CTNNA2 UNC5D GRIK2 TOGARAM1 SMURF1 MYH13 FAF1 CMTM8 MIS18BP1 NRXN3 CHAT AIG1 RAB32 DCAF6 ZBBX TMEM39A NR2C2 PWP1 GBP3 TTC23 ABHD4 HSPBP1 AP5M1 GFRAL SF3B1 TBC1D9B PLS1 CCDC85C IL1R2 SSBP2 ACAD9 HADHB KHDRBS2 ADGB TRPC7 PLAG1 SLC39A9 SLC8A1 CCDC85A TMEM45A GAS7 SLC4A10 ADPRHL1 GART SERPINA10 TNFRSF21 MPP7 DPP10 FUCA2 ITGA4 FMN2 TOGARAM2 HEATR5B CYP7B1 NECTIN3 PCDHA9 CTNNA1 PCDHGA2 EPHA6 CTNNBL1 CHMP2A TCF4 FAM181B ITPR1 GPHN CYP51A1 ENPP3 ADA2 MAP4K4 PPFIBP1 LRCH3 ARHGAP24 TRAF1 RASSF6 GSAP ARSG GNPDA2 ATP2B2 GPR160 SUCO B2M LCN9 PHF14 STK32B SRFBP1 ART4 PAM KMT2E MAPK14 CD226 SP110 GRID1 MAP3K3 GLB1 EVC PDILT GOLGA4 PNMA2 ATG12 SBSPON TPO AP2A1 TBC1D22A TPM1 PLA2G15 FUT4 SUMO2 ARFGEF2 TRIM62 GLRA1 ANKDD1B KRT79 PCYOX1L KIF23 PITPNC1 STXBP3 CCNYL1 PRKCE CSMD2 CCDC149 CPM SLC16A6 HECA OR5V1 GNGT1 LHCGR FBXL17 MPC1 ENSA HS6ST1 MALSU1 CEACAM16 PRDM15 GREM2 HERC1 PARP1 HELQ DOP1B MCCC2 WLS WSCD2 ARMH4 ITGA8 KIAA0232 NHSL1 VPS41 GPRIN3 IGF1R NOPCHAP1 TTC9 AKAP6 ZNF69 KHDRBS3 FGF2 NOL4L PCDHA2 OARD1 ELMOD2 CCDC42 ZNF616 STK33 ZDHHC2 SMYD2 SENP6 ENO1 ZCCHC17 EGFR ASXL2 TMPRSS11F NFIA MON1B ADD2 SYCP2L SMURF2 LEF1 NEO1 XYLB RFX4 RNF212B CTRB1 FRYL ANK3 HS3ST3A1 CIBAR2 AP2B1 COL23A1 OCA2 ATP11B C12orf60 GLI2 ACTN1 TCF7L1 PRKACG ANXA4 SERP1 GRIK3 MGAT5 DHRS11 PTGER2 TRIM14 PHAF1 PLAGL1 IL17RD KIRREL2 ANKH TMTC4 CCDC3 SLC26A3 PRICKLE2 RIT2 ITFG1 SORCS1 FPGT CEP164 ARB2A ZNF516 CCDC196 TBC1D3G ACACB KCNK2 MEMO1 DAD1 HEBP2 CHN2 LAMB4 CEP112 CDIPT RAB31 LMBR1 OGFRL1 GATB SLC9B1 ASB5 PCDHA4 SUGCT CSMD1 PCDHGB2 RAD18 DLGAP2 OSBPL1A GRM1 SMARCA2 MX2 CC2D1B LEPROTL1 WDFY4 KBTBD12 EBF2 DPYSL2 ZNRF2 TSPAN18 SPEF2 C20orf96 RASSF10 FAM161A COBLL1 RPS3A OR9Q1 MISP PAQR4 ARMC1 ZFAND4 TMEM232 NBEA KCNK12 SPICE1 PCDHA10 INTS12 PARD3B UBE2Z GNAO1 DEFB123 ALK SHC4 ZNF589 IFNGR1 F2RL3 RFX3 AKAP8L CD36 ZNF317 ZNF583 UBR1 ITIH2 KREMEN2 LCORL ZNF229 SLC10A7 ANTXR2 CPSF3 PKNOX2 CADPS2 TRPS1 ADCY5 MUC2 MRPL42 FRK CDKAL1 COL22A1 CDK19 DUSP11 NTRK2 PIGX KCTD16 OXCT1 CFAP263 CHMP1B ENTPD1 SLC7A1 DRG1 SCN3A RB1CC1 ITSN1 PRDM16 CDH13 MPPE1 CREM LILRB1 PRSS23 SLC22A10 SON TMEM45B LIPC RIF1 FAHD2A CEP350 ADAMTS20 ITGB5 SEPHS2 IL1A HAT1 PIP4K2A PRKN CST9 FAT3 GRIK4 KANK4 U2AF1 MED23 AFF3 GALNTL6 PDZRN4 PRR4 OR6A2 CNTN3 FBLN1 ZNF730 GLMP OR2AK2 PIBF1 SETD9 APTX DPY30 NOX4 FARP1 ZNF99 PGAP1 CNGB3 ADAMTS16 SART1 MZF1 POMP ZYX TBC1D3H P2RX2 RBM26 C18orf63 PSMD1 KCNS3 FHIP1A FSTL5 OPCML WWOX ALG9 NEXN PREP KDM3A COPG1 GPC5 RTF2 KIAA0513 DHX29 FOXN3 HAO2 VPS13D TUBB2A ABCC5 SPATA7 ACSF2 CFAP46 SPOCK3 PCSK1 SENP7 MECOM PIAS1 IPCEF1 MCM6 TRPV4 TPH2 PCDHGA8 DENND10 AGO3 LMNB1 PI4K2A ERI1 LRMDA CDKN2AIP DIXDC1 KIF20B EFCAB10 KIF2A FNDC3B SPON1 SYNPO2 AXDND1 HEATR5A HMX1 HRH4 NGDN ZNF729 OSBPL10 STAB2 KATNAL1 PDIA5 RCAN2 NEGR1 COMMD1 SFI1 SIM1 HIVEP3 RAB11FIP4 STXBP4 HABP4 COL6A5 DCLK2 CABCOCO1 NBN MRAP2 FBXO47 KPNA6 IGF2R SUPT3H KNTC1 FYN GNB1 THSD7A MMADHC SLU7 AGPAT5 TFAP4 LRFN5 FAM110B TICAM2 B4GALNT3 SEZ6L IQCH DYNC1I1 LRRTM4 LARP4 CPLX4 VPS8 POLR1E UMOD INHBA ST6GALNAC5 CRCT1 LILRA2 USH2A CLCA1 CCDC146 ZNF862 ZAN ACOXL ACER3 USP48 KIF16B HSPA14 EPAS1 MINAR1 POTEC TRDN CAPN12 NOC3L VCPKMT SNRNP40 WNT9B VEPH1 ROCK2 PPP1R12B FIP1L1 CHST11 GNA13 GGNBP2 ZNF488 PDE10A SNX2 ATP8A2 UPK1B RALA BCAS4 HEXB TTI1 EHBP1 PCDHAC1 MISO1 ARHGAP44 DEF6 CLEC16A PRMT5 SBF2 BRDT LRRC69 ZNF560 URI1 CSDC2 IFT43 LHFPL2 ABLIM3 HMCN1 COP1 THSD1 GRIP1 SPIDR IMPDH2 TRAM1 SNX32 THBS3 XKR9 TTLL4 RSPO3 TANC2 SCGN BRSK1 LMOD2 SLC44A5 CSMD3 KCNK3 TBCK ABCC3 L3MBTL4 RNF150 CDC14A CEP19 NRG3 KPNA7 CNBD1 RBL2 RBMS3 MYBPC1 YPEL5 TIMMDC1 MMP20 GPR149 STX3 TRDMT1 HPD EIF4A3 ZHX2 PCDH9 NAV3 PDE4D SORBS2 PTP4A1 ARSI VCAM1 ZNF423 PRRC2C EPB41L4B SH3RF2 ADK FBXO8 TJP1 FOXD4 TEX14 EIF4G1 RSU1 RBM27 DPYSL3 AQR ARHGEF10 BCL11A VSNL1 ADAM22 TSHZ3 ZCCHC3 EYA4 ILDR1 EVI5 LRRIQ3 HIVEP2 ERMARD C1GALT1 HABP2 MAGI1 PAK1 GLDC SLC22A2 PARP16 GRIN3A SNAP91 CDK13 ANKRD44 PRUNE2 TFEC MRGPRX1 ATG7 KIRREL1 WDR88 GLIS2 DIP2C WDR5B ZBTB45 SLC24A2 CPNE4 PALLD PATL2 FOXO3 CCDC102B HSDL2 ARG1 RBMS1 NCK2 RAB1A IBTK TPM2 GLRX SLC47A1 AMBRA1 TDRD9 NECAP1 TGM5 IL6ST HYAL4 ERC2 LOXL2 RTN1 ASTN2 GRAMD1C RYR3 CAST IRF2BP2 LHFPL3 AAGAB KIF26B NCOA1 C14orf39 TLE6 ANKRD11 TFPI CRTAC1 ORC4 VPS13A RIMS3 DEFA1B PAPSS1 NRCAM KCNH7 MBTD1 RTF1 SPATA6L PLCL1 FBXO16 TRPC4 GTSF1L RHOBTB3 SRSF4 ATP11A PDXP C9orf85 RPS3 TMEM186 NAV2 RALGAPA2 COL5A2 DROSHA ALS2 GTF2IRD1 LYSMD4 DDX47 PTPRK IPO8 MAGI3 ALKBH2 ALDH4A1 PARVG SLC1A1 COL25A1 CACNA2D3 GALNT13 CNTNAP5 GOLGA8A UBTF TRIP10 ALG14 GNAT3 KRT85 TRPM3 ROR1 SAMD7 PEBP4 NPTXR KCNMB4 PPHLN1 EPB41L4A UTP14C MKX ESPNL SEC62 BRAF NFAT5 CR2 PLCB4 ADARB1 IGF2BP2 BAMBI CUTC SPHKAP CNTNAP4 NFYA FCHO2 ASB18 ITGAL SSPN AHDC1 ANO3 LPAR1 ZNF264 PTPRS PYROXD2 CPS1 JAK3 ZNF521 PIP5K1B SEMA3A PAK5 EBF4 MED12L PLXNA1 ESR2 SPTSSA UBR3 USP25 PTPRM SLC16A1 CDK15 KCNK10 DYNC2H1 DEFA3 CERS6 ALDH1A2 CPNE8 DEPDC5 PDE7B STX1B SMAD2 GPR61 ZC3H4 IFT57 GALNT17 UGT1A5 DNAJA1 PRKCZ PJA2 ERCC6 PDE4B ZPBP2 SCFD2 BSN IGSF21 UTRN LAMA2 FNDC1 RORA RNF111 GJA5 SLC4A5 AFAP1L2 SNTG1 PRKAR1B TNC ALDH1L2 MUC1 TRAF3IP3 CAMK2D TBX19 DTNA SPECC1L ERH ZNG1B CERK CDH2 FOXP1 SLIT3 HMGXB4 ZNHIT6 GPC6 AKAP13 FGL1 IAH1 GRK3 TTL KCNN3 RBFOX1 KALRN PCDHA11 ANXA7 CALHM1 ATP8B4 EGLN3 ARL4D RNF10 SEMA3E ZNF83 TTLL7 ZNF76 CMSS1 RMI1 RRAGD PDLIM5 SLC2A9 VWC2L ROBO2 CENPU TADA2A QRICH1 MYO18B EMG1 HTR6 PI16 CCDC122 CPED1 PATL1 PSD4 PCDHA13 RRM2B TRHDE RNF170 CHMP4B SIPA1L1 MTFR1 FMO5 NUDT9 DRAM2 CFAP61 TEX15 TK1 SMIM29 ESRRG PRKCB XRN2 IQCB1 AMTN SLTM MSI2 RBIS TTC39C RSRP1 BORCS5 STEAP3 CACNA2D1 NFASC CBS ERICH6B FGD4 GSR CSGALNACT1 CEPT1 CDK14 CEMIP PNPT1 SORBS1 GARIN1A PTPRG STX8 CAB39L PHOSPHO1 PAQR9 TMEM132C MCPH1 SLC26A8 ROBO1 TRIM38 MYO1A MARK1 LIPA SSU72L5 GRID2 FYCO1 GRXCR1 LIAS ZNF565 XRN1 OR2M3 CXCL17 AHNAK SLC67A2 TCOF1 RASAL2 KCTD1 MINDY2 CLYBL ARHGAP26 SHANK3 TACR1 TLCD3B IMPG2 ZFAND6 MRPS18C DEPTOR COIL C12orf75 KRABD5 AAK1 VHLL NOVA2 SPATA17 GTF2I MAN1A2 EGFLAM C20orf203 ZNF805 PHC2 KIAA1217 NIPA1 STARD3NL MLIP ZMAT4 ZNF71 NCEH1 OR6Q1 PROS1 DIAPH3 RSRC2 JAKMIP2 CES5A CDC42SE1 ACO2 TMTC2 AP3S1 AFMID TFAP2D TRPM6 PTPRN2 IQCJ-SCHIP1 MGMT BTN1A1 MCTP2 GRM7 LYZ GSTA2 TNPO2 RASGRF1 PCDHA5 PAQR5 NYAP2 COX15 MYT1L AFF4 CNTLN EZH2 SLC14A1 ARHGEF17 CLDN11 CFAP54 NAPB EOGT EVC2 MCTP1 SPAG16 RELN LINGO2 IER5L GNAQ RABGAP1L COX7B2 UBE2M YEATS4 NPEPL1 DAB1 TMEM132D USP37 NF1 IFFO2 EXOC5 DUSP22 TPK1 MYLK4 DOC2A BUB1B MTTP RBM20 NR5A1 TMEM182 PTPRU WASF3 UACA IQCE PDZRN3 SP140 ATXN1 FAM135A TMEM33 MLLT11 LIPE UTS2R TACR3 OR12D3 SRGAP1 FANCC HTR3B CLMP C2CD2 ERN2 APCDD1L DYRK3 ENTPD4 H1-7 C5 CLIP1 C1orf94 PRCP TNIK CACHD1 MRPS18A G6PC1 NTN4 PCSK2 PHACTR2 DNAAF1 RAD51B DCC ARHGEF16 GCA CCDC91 DYDC2 CEP57L1 ADCY2 CADM3 PLEKHG4 ADAMTS12 CALHM2 RFX8 GNGT2 CLIC5 IFNGR2 CPXM2 NTM IL1RN ATP13A4 CFAP418 SLC9A9 DYSF TMEM50B ATP8A1 KIAA1328 PI4KA PPA2 RAPH1 SAMD12 SLC9A5 PIP4P1 CLDN12 SLC15A1 CFTR TMEM14B KRT12 LIN28A UBAP2 CARMIL1 ATP8B1 ABHD10 SMARCD2 SDK2 PCDH15 CNKSR3 LGMN PCCA C2orf15 SH3BP1 CSPP1 CNTN6 GMDS HIPK2 VDAC2 PRODH TGM3 FOXS1 MDGA2 TENT5A SGK3 WBP2NL TRPC1 JARID2 UPK3B PTP4A3 CRY1 OGDH KCNK1 PTPN6 CAPZB SUCLG2 FOCAD TXNDC9 ZNF77 NKAIN1 EPHB6 DIS3L2 DMXL2 SERPINB6 ETFA VPS13B FBXO38 PIWIL4 ILDR2 ADGRL4 RASA1 AOX1 TSBP1 EAPP VPS33B ZSWIM4 ATF7IP SLC15A3 SMARCAD1 PCDHGA6 NPTX1 HSF4 MRPL27 ACAD10 DISP1 PHF19 SLC71A2 ZNF326 LRRC37A2 DNAH9 LPO DAPK2 NLN PYGB MAP3K19 RYR2 CEP76 HCAR1 NUCLEOLIN DPP6 CUBN DNAJC10 FABP4 SERGEF NOMO1 PPP4R1 PTPRD CHCHD7 RLF ATXN7 GPR141 SIDT2 CRB1 ZNF223 NOL9 DISC1 ZNF407 TRIM69 THSD4 EDIL3 NFIB C2CD3 EPHB1 PDE5A DNAH14 CAMTA1 EMCN SEMA4B DOK6 IKZF3 COL8A1 ALPG SPDL1 TMEM248 ANKRD6 NARS2 ELL2 NPHS1 RUBCN GABRG3 CNTNAP3B FCRL2 CBLB FSHR MLH1 CLASP2 MBOAT2 RARS2 OPRD1 DACH1 PSTPIP1 ST6GALNAC3 PCDHA1 STARD13 DENND2A CTDSP2 AK2 GJD4 MEA1 NAT10 IFIT1B UGT1A4 TENM2 SULF1 GABRB3 NTRK3 ZFYVE9 ZCCHC8 TTC17 NUBP1 CPNE5 ANKS1B CNTN5 POU2F3 VTI1A CES1 ICAM2 GOLGA7 EXOC4 TTC29 SUN1 ALCAM HPSE2 USPL1 STXBP5 BPTF SCPEP1 IQCJ FLT3 ZNF395 LACRT MARVELD3 NUF2 PCDHA8 IRAK1BP1 LAMA3 NID1 CPO ARHGAP22 CKAP2L DNAAF9 RUNX2 CCT4 LCE5A KCNN2 KRT75 LATS2 SRPRB NDUFAF6 FILIP1L RNGTT YTHDC2 ZNF438 ELOVL6 USP28 GPR151 RIMS2 RELL1 LACTB2 CPA4 ADAMTS17 ARMC9 DENND1A PTDSS1 ZNF391 LYG1 FMOD SI MICAL3 UBASH3B KCNMA1 SLC7A6 MIGA1 PAK2 NALF1 ELMO1 PHKB ARHGAP42 KLF12 ZNF721 ELAPOR2 L2HGDH ANKFN1 DLGAP4 KLC4 DYNLRB1 SLC41A2 TAS1R1 PCDHGB4 GET3 RC3H1 CTNND2 RSPO4 TNS3 SCAF8 GNG7 TSSK1B CNTRL FCN1 SPATS2 IWS1 ADCK2 S100Z SLITRK6 RAB3GAP2 OR7G3 MICU2 ARF5 P2RY14 NUMB NDUFA12 PSMG2 PAX9 TIE1 PTGFR LRP1B PCCB GRIN2A ZNF143 UVRAG ULK4 HOOK3 PF4V1 GLRX5 HDGFL1 KCNC4 TLL2 CHD1L VANGL2 ENC1 ANKRD20A1 CTNNA3 GSTM4 TUB ANO6 AFDN TMPRSS3 KCNQ3 PCDHGA9 RBM47 AURKC IBA57 JCAD SNX18 ITGA3 CDA GPATCH8 CCDC7 PLD5 RAB8B NEDD9 PDCD6IP MAST4 SGCZ RUSC1 SKP1 LMNTD1 PCDHA7 ATP6V0E2 GOLIM4 KIAA0825 FSTL4 MORC3 PCM1 EXOC6B SIPA1L2 AKIRIN2 HS6ST3 SGK1 MYO10 RAP1GAP2 WIZ PPP2R5E CDC25A DLGAP1 SLC27A5 TAFA4 LDLRAD3 ATP2B1 DEFB131A HMBOX1 ARNT LPA WDR86 PNP PSMB2 CCDC80 PCDHGA1 DCLK1 ZBTB48 MORC2 CDYL2 APP TMCO2 RNF32 BIRC6 PTPN4 AGTPBP1 HPS3 TLK1 TBC1D9 CMYA5 PCDHGA7 SOS2 TMA16 TNFAIP1 ITGB3 DPH6 MUC13 SH2D4B LDB2 TMED7 ZNF652 USP36 SPRR2B SRCAP SLC22A6 PPP1R3B TP53INP1 CLK4 RALYL WDR25 EPC2 MED4 PCDHAC2 SMIM14 CEP68 SV2A CAMK1D SEMA5A GULP1 GHRHR ALG11 BACH1 MICU3 TRMU CSTA NSUN2 PLXNA4 WARS2 UGT1A7 B3GAT2 EEF1AKMT2 ZBTB41 FBXW7 CXCL1 EPO LARS1 PKIG CDON KRT4 TRIM2 ZNF107 ZPLD1 TSKS ENAH TENM4 MFSD1 ZNF582 SPINT3 CBLL1 TMEM51 PLTP CHADL NQO2 CFAP251 LRRFIP2 TRPC6 LRRC18 EIF2B5 RAET1L SLC39A11 CCDC73 LAMB1 PTH2R PLEKHG1 GTF2IRD2 SLC2A7 TRIM13 RNF130 PPP1R1C KRTCAP2 CIB4 LEPROT TBCEL CDH4 PSD3 ASB7 KANSL1L JAKMIP1 DHDDS TIAM1 CDH20 PTPN23 JMJD1C TUG1 ANKRD46 MROH2B LSAMP CWC27 KLF7 ADAM2 HYCC1 SRL FANCA DOCK3 ACTR10 HEG1 DNAH17 PGBD3 LYPD6 PDS5B CADM2 ZNF251 OTULIN GLP2R DCDC1 NRROS RANBP17 TARBP2 PRXL2A CCNG1 TVP23A ARHGEF4 NRXN1 NOS1AP RHD CCDC150 PALB2 ARL15 TAS2R14 RIPK1 MAMDC2 ARHGAP11B ZNF804A GDA SLC10A6 BMPR1B KAZN KLHL29 SLC18A3 PIWIL2 MSANTD4 LPP GTF2A1L WSB1 ATRNL1 SLCO5A1 NUDT5 LYZL4 FICD EPB41L3 OR12D2 WDFY1 GLIS3 ZFP64 HADHA TESK2 MCC ERF PCDHGA3 SPARCL1 SLC25A16 WDR41 SLC22A9 FMNL2 PCDHGA5 PTRH2 AKT3 CBLC GATAD2B IP6K1 TAFA2 TXN2 PLXDC2 DPF3 ECE1 LTBP1 NCAM2 ZNF532 CIC MSRA CPAMD8 CCDC141 ZNF853 CYB5B TUBA3C CRHBP DSG4 IL33 DESI1 FCHSD2 PDGFD PHLDB2 NSD1 MTREX DARS1 USO1 SDK1 SLC16A7 SLMAP GTSE1 MS4A2 STON1-GTF2A1L DUS2 UGT1A8 DNAJC8 HYDIN ECPAS SYN2 MAPKAP1 NOL10 ARHGAP5 CEP85L KANK1 OR2L13 EBF1 PRDM8 VMP1 XRCC6 RINL COL12A1 TMEM233 ZNF451 MAEL RAP1GAP CMKLR1 B4GALT7 EPPK1 CAMSAP2 PHLPP2 MYO15A SLC35F3 KCNQ5 NFATC2 NBAS LRRC53 INSL3 GRIN2B CDR2 WDPCP ERICH6 FAM3B NRBP2 IPO11 KLHL28 LRRD1 COPS5 OR1A1 STEAP1B HDAC9 UPF2 AK8 MAP3K12 KPNA1 SMAD7 CCDC88A MITF ERGIC2 WDR7 PCDHA3 SOX11 SYNJ1 MIMS1 SND1 BMP5 HP1BP3 ASH1L SWAP70 GPR15LG CEP44 MSS51 ALDOA POPDC3 LPXN RAI14 FPGS ZFYVE28 TRIM64C SRD5A1 SLCO3A1 ASIC2 AMPH LARP4B GSTCD CYTH1 PCDHGB6 HSDL1 OR14A16
